Paper: PMC6390477
Gene lists read by software from the paper's tables and supplementary files (Rummagene). Names were converted to human gene symbols, whatever the organism studied; row order is not kept.

Column: v1.xml-Table_2-Gene
Genes (5): ATRX, GATA3, NOTCH1, NRAS, WT1
